Paper: PMC9061776 (part 3 of 3)
Gene lists read by software from the paper's tables and supplementary files (Rummagene). Names were converted to human gene symbols, whatever the organism studied; row order is not kept.

Column: 41467_2022_29942_MOESM4_ESM.xlsx-Common_DE_-_neurons-Unnamed_1
Caption: Next, we used RNA sequencing of PTHS and control neurons from **2**  Supplementary Data 2
Genes (1117): WASF1, RASGEF1C, MAGEE1, TACR3, LMTK3, CNTNAP5, TLCD3B, KCNMB2, TMCC2, GNG2, APBB1, LHX5, PCDH11X, PHF24, GRM2, KCNQ3, RIMS4, LRRTM3, HS3ST5, TMEM178B, LGALSL, KCTD2, ANKS1A, RPS6KL1, HS3ST2, DNAJC6, INPP4A, RALGPS1, TUBB4A, KCNC1, TMEM121B, TACC2, MAST1, ACOT7, TSPAN7, MBLAC2, DUSP4, PCDH17, FBXO41, AKR1C2, SEPTIN5, SPIRE2, SH2D3C, PPARGC1A, HECA, CREG2, SVOP, CHN2, ANK3, MDGA2, DMXL2, RELL2, GLRA3, ABCA7, ZNF618, CDKN2D, HECTD4, MAGI1, NKAIN2, DLGAP2, BEX5, VGF, DSCAM, PHYHIP, DCX, DLGAP3, SNCA, SHH, SLC25A27, SLX4, BASP1, NSG1, NSG2, CSRNP3, TRIM67, CHST8, SLC2A13, LPCAT4, SLC6A7, RHOBTB2, TUBB3, STOX2, CLSTN3, GRK6, TRIM3, RAP1GAP2, ABLIM2, SLC25A44, LIN28B, KLF12, NDST3, CHST1, EPHB6, STMN2, DAGLA, LZTS3, AMER1, SEZ6, POGZ, DIRAS1, GALNT13, SPOCK3, RPS6KA1, SLC8A3, PNMA8A, KRT222, ANKRD13B, CACNA1E, KSR1, VANGL2, SV2A, TMEM74B, NAPB, TCF20, ST8SIA3, ZNF385B, EPHA5, RALYL, RNF157, PIK3C2B, SYT3, ADGRB3, PLXNC1, PSD2, GABRA1, SEMA6B, SEMA4A, PITHD1, TFAP2B, DACH2, TESK1, TAC1, INPP5E, CAMSAP1, TERF2, SYT2, SHISAL1, RAB6B, SYT9, RGS7BP, ARHGDIG, XKR4, KCNB1, FGD1, SPMIP1, CTTNBP2, UNC80, TRIM66, SCN2A, RIC3, ERC1, SLC4A8, KIF3A, SESTD1, ZNF804B, DOC2B, CACNA1H, CASKIN1, HSPA12A, RAB11FIP4, RASGRP2, RUBCN, CHGB, CAMK4, PPP1R13B, MYOM1, ZCCHC12, USP31, LANCL3, KIAA0930, JPH4, FAAH, FCHO1, SPSB4, EPB41L1, HOOK1, EVL, GBA2, CAMSAP3, NPAS3, DCAF12L2, PCDH15, SYT7, ARRB1, LRFN5, WNT7B, CSRNP2, SAMD12, SKOR1, PNMA3, CXXC4, PEX5L, PDIK1L, TNR, GUCY1A2, AFF2, PABPC1L2A, PRDM10, RHOU, CCDC88A, CSMD2, MAML3, PLPPR1, RAB3C, DENND5B, NYAP1, SLC25A22, NECTIN1, XK, NYAP2, KCNB2, EVI5L, CORO1A, PLPPR3, GRK2, NRIP3, ATP9A, SCN3A, SIK3, MOAP1, TSPYL4, CENPVL3, PGAP1, CTIF, WDR7, ZNF710, SLC35F3, RAPGEFL1, IRGQ, RNF152, SLC23A2, PNMA5, PCSK2, TAFA1, DLG2, THSD7A, OPRM1, GGA3, TRHDE, KCNH5, SGIP1, B4GALNT1, POU4F1, ONECUT2, ADNP, GRM1, RYR2, APBA1, UNC5D, LMX1B, RIT2, SNPH, BEND4, TACR1, SCMH1, PAQR9, ADCY5, ATP13A2, WNK3, UBASH3B, GOT2, MGAT3, TAB3, AKR1C1, RGS7, TMEM151A, EPB41L4B, GABRA3, SCN3B, SLITRK1, PRKCZ, MPP2, KCNK3, FUT9, PTPRN, CACNA1D, NAP1L5, ATP6V1A, TMEM63C, VAT1L, CACNA2D1, VPS9D1, CNTNAP2, AHI1, NRN1, RIMS2, LANCL2, DUSP26, N4BP3, OPRL1, SPTBN2, CACNA2D2, LHX1, SYT4, FGF12, CARMIL3, FAM219A, GIT1, SYT1, SOX3, TMEM130, TAFA2, NECAP1, LINGO1, PDZD7, YWHAG, PDE1B, RCAN2, SIX2, CELSR3, FXYD7, SLITRK2, MVB12B, ENTPD6, JAG2, DISP2, DOC2A, ARHGAP44, ZNF445, DTNB, ZNF778, NLK, GPRIN3, GJD2, MAPKBP1, GPC2, SLC4A3, NELL2, IQSEC3, NXPH4, RAC3, SHROOM2, CLUL1, FSD1, MARK4, SEPTIN6, HUNK, BEGAIN, SPINT2, RAB27B, FAM222A, ARL10, EEF1A2, TAFA4, CDH18, MAGEL2, NAPG, SLC1A6, GABBR1, SLIT1, VASH2, PSD, GABRA2, KIF21B, SLC6A15, PRKAR2B, EBF2, AGAP2, BAHCC1, GABRB3, ABLIM3, AUTS2, UNC79, YWHAH, CACHD1, WSCD2, DACT3, ATP2B2, NGB, ZFHX2, CD200, KBTBD6, KIDINS220, SH2D5, RAB15, RELN, SCAI, AP3B2, RAPGEF5, CYP4X1, KCNJ11, MYT1L, HDAC4, DGKD, SLC17A6, HID1, IGLON5, SLITRK5, RIMBP2, KCND2, NBEA, EPB41, CPEB3, CALB2, FSTL5, CARMIL2, OTUD7A, SLC12A6, KIF1B, MCF2L, C2CD4C, RTL1, ADGRB1, XKR7, QRICH2, KCNIP1, SULT4A1, CTNND2, CABLES2, RTN2, PICK1, SMPD3, POLR3A, WDR27, CAMK2N2, SSTR1, ABCG4, AFF3, ADD2, MTMR7, AGAP3, SLC6A1, ZCCHC14, SLC25A12, RAB3A, MAPRE3, UNC5A, TMEM196, GRIA2, DTX4, POU4F2, CUX2, GUCY1B1, KCNT1, CACNA1B, COA7, MAPT, DRP2, GPRIN2, TNRC6C, GRIN2B, DMTN, MMP24, CLCN4, CACNA1A, PAK6, MAP7D2, ATP1A3, ESRRG, NAV3, C22orf42, HS6ST3, CLVS1, TRAPPC9, NUDT3, WIZ, KIAA1549, ADGRA1, CLASP2, COL25A1, NREP, MARCKS, KIAA1549L, PAK3, AMER3, ZNF423, KCNK9, LRP2, USP42, DLG4, CACNB2, SLC8A2, RAPGEF1, KCNC4, LHX9, GPR173, ST6GAL2, BTRC, KRAS, UNCX, XYLT1, LGI3, ZBTB34, GRM4, SBF1, RYR3, RNF144A, CACNG4, PPP2R3A, CADM2, NAP1L2, SRPK1, DENND4B, REV3L, ZNF536, FAR2, PHLPP1, FAM117B, PHACTR1, CDH4, DLG3, GFOD2, ANKRD12, FAM131C, SNCB, CHAMP1, VWC2, TMEM35A, PCLO, MAPK8IP2, ATP6V0A1, DPYSL5, CEP170, TTBK1, NRXN1, ANKRD55, NCDN, TTN, KIF5A, EFR3B, SNAP25, RPRM, SLC6A17, ATXN7L3, ZNF215, RUNX1T1, SMAP2, GRIK1, GNG3, PTGER3, IGSF9B, SHC3, FAT2, CNTN4, CACNA2D3, SMIM10L2B, RALGAPA1, PIP4K2B, GPR85, FBRSL1, ELAVL4, RIMS3, GALNTL6, MYO16, CABYR, IGSF3, FGF14, TBC1D24, CCDC184, KLC1, GRM7, FAM169A, PPFIA3, IQSEC1, MGAT5B, NEXMIF, PACSIN1, GPR161, NPM2, HPCAL4, FAT3, BRD10, PTPRN2, R3HDM1, SYT16, CCDC85A, TRPV1, GNAO1, GRIN3A, LRFN1, IMPG2, GRK3, ELOVL4, EIF4G2, SYT5, AMPH, KBTBD11, PPP3CB, HSDL1, COL26A1, PDZD4, SOX12, NDST4, SREBF2, WNT4, PDIA2, GRIA4, CDK5R1, BRSK1, FASN, CBLN1, EML5, PPP2R2C, SRRM3, SPRED3, GLRA2, ZNF521, ADGRL3, SPTB, ELFN2, NKAIN1, TRO, PPP2R5B, DNAJC5, PLPPR2, NCAM1, SV2C, NOVA1, MAGED4B, MMD, GSK3A, CELF6, MAST2, ZMIZ2, KIAA0513, LSM11, DOCK3, MTMR4, TRIM71, PAFAH1B1, ATP2B3, ADGRL1, MSANTD1, HECW2, MTCL2, PPP1R9A, CCDC120, GRIN2D, ELAVL3, NSF, HS3ST4, FAM171A2, SEC61A2, GPRIN1, FBXL16, SEMA3F, ELMO1, CHRM2, ELAVL2, MB21D2, CACNG2, SNAP91, KIF3C, FRMD4A, SCG2, GPR179, PPP2R2B, WDR37, TENM1, NPAS4, FAXC, NEURL1, POTEF, SPIN1, ADCYAP1, CNTN2, DNMT3B, NMNAT2, PTPRS, TRAK1, ZBTB8B, KCNJ9, SYN1, HSFX1, KIF5C, BCR, TLX3, DCLK3, ZNF471, FBXL19, SLC24A3, SYT6, EFNA5, RGS17, SS18L1, SBK1, NRXN2, CCDC177, CBARP, GRID2, PPP1R9B, KIT, ARPP21, CELSR2, GNAZ, PARP6, GRAMD1B, IRX2, C2CD2L, MCF2L2, CEND1, ASIC2, SOCS7, GNAL, SHANK1, SYNGR3, TSPOAP1, ASPHD1, GOLGA7B, PNCK, MICU3, SRD5A1, PDE4B, KCNH8, STMN4, TMEM271, HAP1, DAAM1, ST8SIA2, RBFOX1, PTCH1, TMEM170B, HTR5A, EBF3, C1QTNF4, SEZ6L, CKMT1B, LHFPL4, UNC5C, FNDC9, C11orf87, APC2, KANTR, SHANK3, SYNGR1, ZNF540, PCDHA2, JAKMIP1, SYN2, KIFC2, TP53INP2, SYN3, HS6ST1, PTPRO, TULP4, NEFM, VWC2L, PAK1, GPR137C, ARK2C, SRGAP3, CHGA, RAP1GAP, HCN2, KCTD8, ZBTB16, ETNK2, SMIM18, BCORL1, GRIN1, CENPVL2, NOVA2, CSMD3, PITPNM1, PRXL2B, JAKMIP3, NSD3, GVQW3, CAMK2A, JAZF1, KLF7, RBFOX2, BLCAP, CNGB1, CHRNA3, KALRN, AFAP1L2, CDK5R2, LRRTM4, ZNRF1, ANO8, SHANK2, RFPL2, TMEM266, KLHL1, EPHA10, FAM234B, SMIM10L2A, HMGCLL1, FRMPD4, ZMAT4, ZDHHC22, MAPRE2, ELFN1, DUSP8, PLCL2, RAB6D, PREX1, TTC9, TSPAN13, HCN4, RIMS1, GFOD1, KCNJ3, ARHGAP35, FUT1, RND1, SLC1A4, CHRNB2, TUBB2A, GREM2, INA, GRM5, LPA, KCTD7, LRFN2, TBC1D30, USP22, CASZ1, PTPRD, BSN, ZNF853, JUP, AGAP1, STXBP5L, CDH7, RAB9B, RUNDC3A, RGS8, TTBK2, R3HDM2, ASIC4, NIPA1, SLC45A1, ZNF574, PPM1E, DGKE, FRY, CRMP1, DCC, DPF1, GABRG2, LRRTM1, TNFRSF21, APLP1, REEP1, MLLT11, CHD5, PLCL1, PAX5, ONECUT1, TUB, CAMK1G, FOXP2, SLC27A2, BRINP3, PPP1R16B, PPM1K, PRR36, ERC2, TMEM151B, SMTNL2, NEURL4, EFNA3, CALY, STX1A, ABCA3, CDH3, SAMD14, NXPH1, THSD7B, FNBP1L, DHRS13, MADD, ANKRD36, AFDN, SCAND3, UBE2O, PRRT4, GLS2, INSYN1, CACNG8, LGI2, KLC2, PLEKHA6, SPNS2, CBLN2, ARHGEF7, ZNF578, NALF2, CAMKV, KIF21A, DOK4, SDK2, OGDHL, PBX3, ANK2, SPTAN1, SLC7A14, LMTK2, TMOD2, DGKK, TMEM74, NAV1, CAMK2B, ARHGEF11, MAP1S, SERPINI1, CDH10, PRMT8, CXADR, MAP3K10, HPCAL1, SCAMP5, NCAM2, PRR12, KIF1A, CPNE5, SNCG, RTP5, SPIN3, ANK1, SHISA9, PITPNM3, ADCY1, SMARCA4, LIN7C, CBFA2T2, CYP26B1, PDE4A, CNTN1, PRKCB, GRM3, ARHGAP33, BMP3, ADAM11, CMIP, PRDM2, EPHA8, VSTM2A, CLCN6, MATCAP1, NAP1L3, SLC4A10, PKIA, RYR1, ARG2, L3MBTL1, ISOC1, CACNB3, STXBP1, ATP8A2, TMEFF2, ARFGEF3, ZNF804A, CA10, LDB2, SYNJ1, SOBP, NEO1, ZMIZ1, SOWAHA, CHD3, RUFY3, SCUBE1, RAPGEF4, HCRTR2, MGAT4A, DOK6, MYO5A, POMK, ZBTB39, CYFIP2, DNM1, C1QL4, PCDH19, ARHGAP20, CHRNA4, UNC13A, RUNDC3B, ZNF793, MTUS2, PDE10A, FBN3, GRIP1, LINGO2, SCML4, PLCH2, C2orf69, PCDH11Y, FBLL1, ERBB4, L1CAM, ZNF697, PPP1R1A, SEZ6L2, MGAT5, CACNB1, ACVR2B, POLE, ZKSCAN2, DAB2IP, LMTK1, PTPN5, RAB3B, NKRF, CACNA1I, STRBP, KSR2, SLC16A14, DCAF5, RGMB, ABCC8, PPFIA2, ACTL6B, DOCK4, MAP3K9, PGM2L1, CTXN3, C4orf50, BICDL1, OBSCN, TBC1D9, TRIB2, GPR26, PCP4L1, CADPS, SYT13, OLFM3, TUNAR, ASXL3, FRS3, TCEAL2, SRRM4, CD8A, CBFA2T3, PCDHA4, HECW1, MPP3, ADAP1, CNTN3, NPTXR, LRATD1, CELF5, HERC1, PRKCE, VWA5B2, SLC1A1, GABRB1, AGTPBP1, CKMT1A, SLITRK3, PDE3A, SH3GL3, ATCAY, TMEM145, NCR3LG1, GALNT9, PODXL2, DDC, CELF4, RBFOX3, TMEM132B, SYP, STRIP1, MAB21L1, AJAP1, SPTBN4, SRCIN1, EBF1, NACAD, PRRT2, RADIL, MSANTD3-TMEFF1, ATN1, GPLD1, PEG10, MAP2, BACH2, ANKS1B, INPP5J, TBKBP1, HCN3, RTN4RL1, PAK5, ANKRD46, OVGP1, HOMER1, STX1B, FRRS1L, MARK1, NRG3, PLCXD2, MAPK8IP3, OLFM1, ARHGAP21, CEP170B, JPH3, PNMA6F, SMIM13, NWD2, FAIM2, SHISA7, REM2, FNIP2, NEGR1, CASTOR2, GREB1L, NETO1, RERE, FGF13, POU6F1, POTEI, TMED8, IP6K1, RNFT2, ATP8A1, CSMD1, CPT1C, VAMP2, P2RX5, CHRM3, GPR12, GPR22, CDYL2, BRSK2, PI4KA

Column: 41467_2022_29942_MOESM4_ESM.xlsx-Common_DE_-_neurons-Unnamed_3
Caption: Next, we used RNA sequencing of PTHS and control neurons from **2**  Supplementary Data 2
Genes (508): POLR2L, SDHD, HIBADH, MR1, RACK1, S100A6, TMEM54, ARL1, JKAMP, PLEKHO2, CCDC59, RPS15A, RNASEH2C, STK3, RPL31, TMEM230, CA13, DPM1, CMTM3, RPL3, HLA-A, GOLIM4, GXYLT2, CD164, PLCD1, RPP25L, RNF181, CASP7, SWAP70, RPL36AL, ABI3BP, TFDP2, SYTL2, EGLN3, KRCC1, MBNL2, RAB13, TMEM123, DIAPH3, RPS27A, HFE, RRAS, SAMD9L, PRKD1, DNASE2, IFI6, GOLM2, AAMDC, SMIM30, AP1S2, SYNC, ANGPTL2, DAD1, CTSL, TAX1BP3, IFI44, SRPX, CEP112, MX1, ACSF2, CFL2, ENY2, TOR3A, GBP2, PSMD9, PLS3, CHMP1B, FBXO6, DHRS7, IFT80, HMGCL, CD59, TMBIM1, RPL27, MDFIC, CRYAB, PLIN3, VIM, GLB1, ARL6IP4, HBP1, GSTK1, CGNL1, MFAP4, PDK3, NECAP2, DPP7, GALK1, TMEM35B, RPS27L, SNX5, LGALS1, APRT, DIO2, C1RL, DHRSX, ARPC3, MRPL51, RPL26, NDUFA9, FPGT, NUDT5, CASP6, RETSAT, S100A10, PBXIP1, ERAP2, RSU1, RPL23, GLIPR2, RILPL2, LCA5L, SLC16A1, SHB, PEX2, SCP2, TSPO, POSTN, EMP3, CRTAP, TMX1, C8orf88, NEK7, SLC25A20, MGST2, RAMP1, PSME1, NUPR1, MITF, CNIH4, TWSG1, C21orf91, ST6GALNAC2, RFXANK, B2M, CALCOCO2, IGFBP2, PLEKHA4, CPZ, MOB3C, VAMP5, MGP, RNASEH2B, SERPINB6, C1GALT1C1, CAT, PRDX6, SYPL1, ITGBL1, PCOLCE, OGFRL1, AGPAT2, GPR39, DYRK4, ADAM9, EEF1D, DPYD, MRPL33, CAVIN1, DDX60, GJA1, FDXR, CFB, SUPT4H1, MRPL54, PLAAT4, TIMM8B, RPS20, GINM1, RGS10, S100A13, LGALS3, ANTXR2, A2M, ALG5, DHRS4, PLOD2, DDIT4L, SSR2, MCUB, B3GNT9, ITGA2, SERPINA3, TMEM59, PSMB8, RPS23, RHOC, RPS27, SERTAD1, SEM1, MOB1A, CNN3, UROD, TRIP6, MAP3K20, RPL17, REXO2, IL17RC, HDAC1, PTTG1IP, SDCBP, SLC16A4, PARP12, SMIM7, CTSO, RPS6, SEC11A, ARHGAP18, HLA-C, ANXA4, IRF1, LOX, CXCL14, HADHB, UBD, CHIC2, OAS3, CPNE3, CXCL12, PDPN, RPL7, MMP14, PDLIM2, CLEC18B, CLN5, RPL36A, LAPTM4A, IFIH1, DECR1, RPL41, NME4, PON2, CSRP2, SCRG1, PCBD1, CIB1, CTSF, PIPOX, PCGF5, CHI3L2, STBD1, COLEC12, PLPP1, PGM5, SLC39A8, TMEM98, CHCHD2, TGDS, TMEM100, RYK, ACAA2, CD58, CD63, TMCO4, SLC66A3, SELENOF, C1S, LRRC17, OST4, ANGPTL4, FIBIN, GSTP1, HMG20B, FAM162A, TMEM243, ITGA6, LDAF1, RPL4, ANAPC16, MAP7D3, SAV1, NFE2L2, SPART, FAM111A, GALNT10, EIF3D, ASS1, ITGB5, RWDD2B, CSRP1, RPL11, RTRAF, TNFAIP8, PTGR1, SLC16A3, LAMP2, C5orf15, TRADD, LAP3, HK2, TOMM7, SDSL, SEPTIN10, CAST, PLN, IFI16, DHRS3, PRPS1, BTN3A2, PDCD4, NOTCH2NLA, FZD8, PDIA5, DHRS4L2, IFNGR1, SNX17, MMP24OS, FGFBP2, COL8A2, RAB31, BLVRA, LACTB2, EFEMP2, RPL27A, ANXA5, COL22A1, EYA4, PRCP, TYW3, MOSPD1, RPL13A, RPL13, DLX2, HLA-B, DNAJC1, CTNNA1, ATP10A, CYB5R1, RPL35A, EFS, DIRAS3, JOSD2, AKR7A2, GFAP, CPQ, CD44, GNG12, PAM, CD151, PPIC, TRIP10, DTWD1, SNX7, RNASEL, ENO1, TMOD1, MAT2B, ATP5F1E, PROS1, ARRDC2, SSR3, GRAMD2B, IGFBP7, TCEAL9, CDK2AP1, NUDT18, HKDC1, BLVRB, PRKD3, RPL29, THSD1, IFI27L2, TNC, PIK3IP1, TP53I13, PLPP5, OAS1, CLIC1, LLPH, GLDN, CCDC28A, MYL6, RPL36, GLT8D1, C1R, TMED4, APOBEC3G, PDGFRA, GCNT1, SGCE, TMED5, EIF3E, AGA, MAGT1, LTBP1, NENF, PLEKHF2, MOXD1, HLA-DMA, RPS12, EEF1A1, RPL23A, SWI5, NMI, PSMB1, CYBRD1, TAP1, HTRA1, CTSB, TMEM64, ERLEC1, PDLIM1, NUP37, UFL1, PAMR1, RBM7, STON1, MMP19, SLC44A1, LZTS1, RPL37, IFI35, GPX1, TMEM14C, RPL6, BTN3A3, CPVL, ARFIP1, DRAM2, GSDMD, PRDX4, PRDX1, NPC2, ATP6V0E1, FSTL1, SSPN, AHR, ACTL6A, RPS19, MPG, SAT1, COQ8A, ECI2, ASPH, FAS, GBP1, RPF1, HEXB, SERF2, SUCLG2, GNG5, ODR4, TMCO1, ZFYVE21, PACSIN3, GALM, SAP30, FOXG1, TIAM2, HLA-E, C1QTNF1, IL10RB, RPLP0, IRF7, DPY19L1, RPL10A, CBR1, BBOX1, TYMP, RPS17, RHOA, PARP9, RBIS, FNDC1, KIZ, CTBS, ANXA1, FUCA2, ITM2B, EFEMP1, RASD1, DLX1, PLAAT3, RPS3, SLFN11, BST2, CNBP, LEFTY2, P4HA1, TRAM1, SDC4, TRIM14, RPS18, PHF11, TOR1AIP1, DDIT4, TXNIP, KCNG1, LMOD1, VAMP3, TPST2, BCAP29, CLIC4, YBX3, TBC1D1, APOL6, CSPG4, COA4, HSPB8, ATRAID, SEPTIN2, PLSCR1, GSTO1, ISG15, DERA, MYCBP, SNX3, LITAF

Column: 41467_2022_29942_MOESM3_ESM.xlsx-Single_cell_gene_expression-Unnamed_1
Caption: NPCs and neurons exhibit significantly reduced TCF4 expression as compared to parental controls (Fig. **1**)  Supplementary Data 1
Genes (26): SOX11, POU3F2, TAC1, MAP2, TBR1, INA, CTNNB1, STMN2, KCNQ3, FOXG1, SLC17A6, SATB2, SOX1, SOX3, GAD2, SOX2, HOPX, FOS, TFAP2A, CUX1, SOX4, S100B, DCX, ALDH1L1, TCF4, BCL11B
